Paper: PMC8324791
Gene lists read by software from the paper's tables and supplementary files (Rummagene). Names were converted to human gene symbols, whatever the organism studied; row order is not kept.

Column: 41598_2021_95138_MOESM5_ESM.xlsx-GvsB-Gene_name
Caption: including index, mass, retention time (RT), compounds, formula, etc., was presented in Supplementary Table **S3**  Supplementary Information 5
Genes (358): ACE2, ACLY, ACR, ACRBP, ACRV1, ACTL7A, ADAM2, ADAM30, ADAM32, ADGB, ADM, AGA, AK7, AKAP19, AKAP3, AKAP4, ALDOA, ALMS1, ANKRD28, ANO5, ANOS1, APOD, AQP7, ARFGEF1, ARFGEF2, ARHGAP4, ASRGL1, ATP5MK, ATP5PO, ATP6V1C1, ATP6V1G1, BAG4, BCAP29, BID, BIN2, BPGM, C3, C5, CABYR, CALM2, CALU, CAMK4, CAPN11, CAPZA3, CCDC136, CCDC63, CCDC8, CCDC81, CCIN, CCT2, CCT3, CCT4, CCT5, CCT6A, CCT6B, CCT8, CD44, CDC34, CES5A, CFAP20, CFAP52, CFAP57, CFAP61, CFI, CGREF1, CHDH, CHI3L1, CLMN, CLTA, CMPK1, CMTM2, COIL, COTL1, COX6B2, COX7A1, CPA5, CPQ, CPT1B, CPTP, CPVL, CRIP1, CS, CSNK2A2, CSNK2B, CTSF, CTSH, CXCL10, CXCL9, CYLC1, DCAF6, DCDC2C, DDHD1, DEFB119, DIS3L, DLAT, DLD, DLST, DMXL2, DNAH1, DNAH10, DNAH12, DNAH17, DNAH2, DNAH6, DNAH7, DNAH8, DNAI1, DNAI2, DNAJB2, DNAL4, DNALI1, DOHH, DRC1, DRC4, DRC7, DYDC1, DYNLL1, DYNLRB2, DYNLT1, EFCAB14, EFCAB6, ENO1, EQTN, ESYT1, EXOC7, FAM3D, FBXL4, FETUB, FH, FNDC8, FSCB, FSIP2, FUCA2, G2E3, GALNT7, GAPDHS, GARIN3, GGA3, GK2, GLB1, GLB1L, GLIPR1L2, GOT2, GPD2, GTF3C4, HINT3, HIP1, HPCAL1, HSPE1, HTATIP2, HUWE1, IL4I1, INPP1, INSL6, IQCF1, ISOC2, ITPR1, IZUMO4, JCHAIN, JMJD8, KIF23, KLHL10, KRT8, L2HGDH, LAMP2, LBP, LCMT1, LDHA, LDHC, LIMCH1, LIPE, LRRCC1, LUZP2, LYZL4, LYZL6, MARCHF10, MBTD1, MED21, MFAP4, MIX23, MMEL1, MMP1, MROH1, MSLN, MTRES1, MYG1, MYH9, MYO18A, MYSM1, NANS, NCKIPSD, NDRG3, NDUFA8, NDUFV2, NEDD8, NGLY1, NIPSNAP3A, NMNAT3, NRDC, NSF, NUCB2, NUDT3, NUP210L, NUP50, ODAD4, ODF2, OGDH, OGN, PDCD5, PDCL2, PDPK1, PGD, PGK1, PGK2, PGLYRP1, PIK3IP1, PIP4K2C, PITPNB, PKD2L2, PKDREJ, PLA2G10, PLA2G6, PLAT, PLBD1, PLBD2, PLCZ1, PLS1, PLS3, POC1B, PPP1R2, PPP2CA, PPP4R1, PRDX1, PRDX5, PRKX, PROM1, PRSS50, PRSS54, PSMC1, PSMC2, PSMC3, PSMC4, PSMD11, PSMD12, PSMD14, PSMD2, PSMD3, PSMD4, PSMD6, PSMD7, PSMD9, PTGR1, PTN, PTPRS, RAB11B, RAB5C, RAB8A, RAD23A, RANBP2, RANBP9, RBX1, RCN1, RCN2, RETN, RFK, RGL3, RHCG, ROGDI, ROPN1, RPS14, RPS9, RSPH6A, RSPH9, RUNX2, S100A11, S100A12, S100A2, SAXO1, SCN2B, SCRN2, SCUBE1, SEMA5A, SEPTIN10, SEPTIN4, SGTA, SH3GLB1, SLC16A1, SLC2A3, SLC44A5, SLC46A2, SLC6A6, SLC9B1, SOD2, SPACA1, SPACA3, SPACA4, SPACDR, SPAG6, SPATA17, SPATA18, SPATA31F3, SPATC1, SPEF2, SPESP1, SRR, ST13, ST6GAL1, TBCE, TCP1, TEKT5, TEKTL1, TEX29, TF, TGFBI, THSD4, TKFC, TLN1, TMEM134, TMEM190, TMEM89, TMPRSS12, TMPRSS7, TNFAIP2, TPPP2, TRAPPC13, TRAPPC2L, TRAPPC5, TRAPPC9, TSPAN8, TXNDC17, TXNRD2, UBA1, UBA3, UBA6, UBAC1, UBE3A, UBXN11, UCHL5, USP14, USP5, VAPA, VAPB, VMO1, VNN1, VRK3, WDR13, WDR26, WDR64, WFDC3, WFDC5, WIF1, WNK1, WWP2, XPNPEP1, ZAN, ZC2HC1B, ZNF800, ZPBP

Column: 41598_2021_95138_MOESM4_ESM.xlsx-Protein_quant-Gene_name
Caption: and searching by Maxquant (v1.5.2.8) in the present study. As shown in Supplementary Fgure **S1**  Supplementary Information 4
Genes (1950): A1BG, A4GALT, AAMDC, AARS1, ABCC12, ABCG2, ABHD10, ABHD14B, ABHD16A, ABHD17A, ABRACL, ACAA1, ACAA2, ACACB, ACAD8, ACAD9, ACADS, ACADVL, ACAT1, ACAT2, ACE, ACE2, ACHE, ACLY, ACO1, ACO2, ACOT7, ACOT9, ACP1, ACP2, ACP3, ACP5, ACR, ACRBP, ACRV1, ACSBG2, ACSL4, ACSL6, ACSS1, ACTB, ACTC1, ACTL7A, ACTL7B, ACTL9, ACTN4, ACTR10, ACTR1A, ACTR1B, ACTR2, ACTR3, ACTRT3, ACY1, ACYP1, ADAM10, ADAM15, ADAM18, ADAM2, ADAM20, ADAM28, ADAM30, ADAM32, ADAM7, ADAM9, ADAMDEC1, ADAMTS19, ADGB, ADGRE5, ADGRG1, ADGRG2, ADGRG6, ADH5, ADM, ADO, ADPGK, ADPRM, ADPRS, ADRM1, AFDN, AGA, AGBL2, AGFG1, AGR2, AGRN, AGT, AGTRAP, AHCY, AHNAK, AIMP1, AK1, AK2, AK3, AK7, AKAP12, AKAP19, AKAP3, AKAP4, AKR1A1, ALAD, ALCAM, ALDH16A1, ALDH1A1, ALDH1A2, ALDH4A1, ALDH6A1, ALDH7A1, ALDH9A1, ALDOA, ALDOC, ALMS1, ALPL, AMACR, AMDHD2, AMZ2, ANGPTL4, ANKRD28, ANKS1B, ANO5, ANOS1, ANXA1, ANXA11, ANXA2, ANXA3, ANXA4, ANXA5, AOX1, AP1B1, AP1G1, AP1G2, AP1M1, AP2A1, AP2B1, AP2M1, APCDD1, APEH, APLP2, APMAP, APOC3, APOD, APOH, APOO, APP, APPL1, APRT, AQP7, AQP9, ARCN1, ARF3, ARF6, ARFGEF1, ARFGEF2, ARG1, ARHGAP4, ARHGDIA, ARHGDIB, ARIH1, ARL8B, ARMC3, ARMC8, ARMH4, ARPC3, ARPC4, ARPC5, ARRDC1, ARSA, ARSB, ARSG, ART3, ART5, ASAH1, ASAP2, ASPH, ASPSCR1, ASRGL1, ATF6, ATL1, ATP11C, ATP13A4, ATP1A1, ATP1A2, ATP1A4, ATP1B3, ATP5F1A, ATP5F1B, ATP5F1C, ATP5F1D, ATP5IF1, ATP5MF, ATP5MK, ATP5PB, ATP5PD, ATP5PO, ATP6AP1, ATP6AP2, ATP6V0A1, ATP6V0D1, ATP6V1A, ATP6V1B2, ATP6V1C1, ATP6V1D, ATP6V1E1, ATP6V1E2, ATP6V1F, ATP6V1G1, ATP6V1G2, ATP6V1H, ATP8A1, ATP8B3, ATRN, ATXN3, AUH, AZGP1, B3GAT3, B4GALT1, B4GALT3, B4GALT4, B4GALT5, B4GAT1, BAG4, BAG5, BAG6, BASP1, BBS12, BCAM, BCAP29, BCAP31, BCL2L14, BDH1, BEND7, BHMT, BID, BIN2, BKGD, BLMH, BLVRA, BMAL2, BMP7, BOLA1, BPGM, BPHL, BPI, BPIFA1, BPIFA3, BPIFB1, BPIFB2, BPIFB6, BPNT1, BRI3BP, BRINP1, BRK1, BSDC1, BSG, BSPH1, BSPRY, BTD, C16orf89, C1GALT1C1, C1QTNF12, C1QTNF5, C1R, C1S, C1orf50, C2, C3, C5, C7, C8A, C8B, C9, CA2, CAB39, CABS1, CABYR, CACHD1, CACNA2D1, CACNA2D2, CADM1, CALB1, CALM2, CALR, CALU, CAMK4, CAND1, CANT1, CANX, CAP1, CAPN1, CAPN11, CAPNS1, CAPZA1, CAPZA2, CAPZA3, CARHSP1, CAST, CAT, CBY2, CCDC116, CCDC136, CCDC27, CCDC40, CCDC63, CCDC8, CCDC81, CCDC91, CCIN, CCN1, CCNF, CCS, CCT2, CCT3, CCT4, CCT5, CCT6A, CCT6B, CCT7, CCT8, CCT8L2, CD109, CD164L2, CD1E, CD44, CD58, CD59, CD81, CD82, CD9, CDC34, CDC37, CDC42, CDC50A, CDC50B, CDH1, CDH2, CDH9, CDO1, CES5A, CFAP184, CFAP20, CFAP52, CFAP57, CFAP61, CFAP69, CFD, CFH, CFI, CFL1, CGREF1, CHAD, CHD9, CHDH, CHI3L1, CHID1, CHKA, CHKB, CHL1, CHST1, CHST14, CHST4, CIAPIN1, CIMAP1A, CISD3, CKAP4, CKB, CKLF, CLIC1, CLK4, CLMN, CLN5, CLPB, CLPP, CLPSL2, CLSTN1, CLTA, CLTC, CLTRN, CLYBL, CMPK1, CMTM2, CNDP2, CNP, CNPY2, CNPY3, CNTFR, COASY, COCH, COIL, COL12A1, COL14A1, COL6A2, COL8A1, COPS2, COPS3, COPS4, COPS5, COPS6, COPS7B, COPS8, CORO1A, COTL1, COX16, COX5B, COX6B2, COX7A1, COXFA4, COXFA4L3, CP, CPA5, CPD, CPM, CPPED1, CPQ, CPT1B, CPT2, CPTP, CPVL, CRAT, CREG1, CRELD2, CRIP1, CRNN, CRP, CRTAC1, CRYBA4, CRYZ, CS, CSE1L, CSNK1A1, CSNK1G2, CSNK2A1, CSNK2A2, CSNK2B, CST11, CST6, CTDSP1, CTF1, CTH, CTPS1, CTSA, CTSB, CTSC, CTSD, CTSF, CTSH, CTSO, CTSS, CTSV, CTSZ, CUBN, CUL1, CUL2, CUL3, CUL4A, CUL4B, CUTA, CUTC, CXCL10, CXCL16, CXCL9, CYB5B, CYB5D2, CYB5R1, CYC1, CYFIP1, CYLC1, CYP4F22, CZIB, DAG1, DARS1, DAZAP1, DBI, DBN1, DCAF6, DCDC2C, DCHS1, DCPH1, DCTN1, DCTN2, DCTN3, DCTN4, DCTN5, DCTN6, DCUN1D1, DDB1, DDHD1, DDOST, DDRGK1, DDTL, DEFB110, DEFB112, DEFB116, DEFB119, DEFB124, DEFB126, DEFB127, DEFB129, DEFB132, DEPDC1, DERA, DGKA, DGUOK, DHDH, DHH, DHRS11, DHX37, DIABLO, DIS3L, DLAT, DLD, DLST, DMAC2L, DMXL2, DNAH1, DNAH10, DNAH12, DNAH17, DNAH2, DNAH3, DNAH6, DNAH7, DNAH8, DNAI1, DNAI2, DNAI4, DNAI7, DNAJA2, DNAJA3, DNAJA4, DNAJB1, DNAJB11, DNAJB2, DNAJB4, DNAJB9, DNAJC10, DNAJC13, DNAJC3, DNAJC5, DNAJC5B, DNAJC5G, DNAL1, DNAL4, DNALI1, DNASE1L1, DNASE1L3, DNASE2, DNM2, DNPEP, DOHH, DPEP1, DPEP3, DPP3, DPP4, DPP7, DPYSL2, DRC1, DRC11L, DRC4, DRC5, DRC7, DRC8, DSC2, DSG1, DSG2, DSP, DSTN, DTYMK, DUS2, DYDC1, DYNC1H1, DYNLL1, DYNLL2, DYNLRB2, DYNLT1, DYNLT2, ECH1, ECHS1, ECI1, ECI2, ECM1, ECPAS, EDIL3, EDN1, EDN2, EEF1A1, EEF1D, EEF1E1, EEF1G, EEF2, EFCAB14, EFCAB6, EFEMP1, EFNA1, EFNB1, EFR3A, EGFR, EHD1, EHD4, EIF1AX, EIF2S1, EIF3A, EIF3B, EIF3D, EIF3E, EIF3F, EIF3G, EIF3H, EIF3I, EIF3L, EIF3M, EIF4A2, EIF4B, EIF4E, EIF5A2, EIF6, ELOB, ELOC, ELSPBP1, EML2, ENO1, ENO2, ENO3, ENO4, ENOPH1, ENPP1, ENPP2, ENPP3, ENPP4, ENPP5, ENTPD1, ENTPD3, ENTPD6, EPCAM, EPDR1, EPHX1, EPN1, EPN2, EPRS1, EPS15, EQTN, ERAP1, ERAP2, ERBB2, ERCC6L, ERLIN2, ERO1A, ERO1B, ERP29, ERP44, ESCO1, ESD, ESYT1, ETF1, ETFA, ETFB, ETFDH, EXOC7, EZR, F11R, FABP3, FABP5, FAF1, FAH, FAHD2A, FAM151A, FAM162A, FAM234A, FAM234B, FAM3C, FAM3D, FAM78A, FARSA, FARSB, FASN, FAT1, FBLN1, FBLN5, FBP2, FBXL2, FBXL4, FBXO6, FBXO7, FBXW9, FCGBP, FDPS, FDXR, FER, FETUB, FGA, FGB, FGD1, FGF9, FGG, FGL2, FH, FKBP2, FKBP3, FKBP4, FLAD1, FLNB, FLT4, FN1, FNDC8, FOLH1, FOLR1, FOLR2, FOLR3, FREM1, FRZB, FSCB, FSCN1, FSIP2, FSTL1, FTH1, FTL, FTMT, FUCA1, FUCA2, FUNDC2, FURIN, FUT8, FZD6, G2E3, G6PD, GAA, GALC, GALE, GALK1, GALM, GALNT1, GALNT10, GALNT11, GALNT12, GALNT2, GALNT3, GALNT5, GALNT7, GALT, GAMT, GANAB, GAP43, GAPDH, GAPDHS, GARIN3, GAS6, GASK1A, GATD3, GBA1, GBA2, GCLC, GDE1, GDI1, GDI2, GET3, GET4, GFUS, GGA3, GGH, GGPS1, GGT1, GGT5, GHITM, GID4, GK2, GLA, GLB1, GLB1L, GLB1L3, GLG1, GLIPR1L1, GLIPR1L2, GLIPR2, GLMN, GLO1, GLOD4, GLRX, GLUD1, GLUL, GM2A, GMFB, GML, GMPR2, GNA11, GNA13, GNAO1, GNB1, GNB2, GNG12, GNPDA1, GNPDA2, GNPTG, GNS, GOLM1, GOLM2, GOT1, GOT1L1, GOT2, GP2, GPC1, GPD1, GPD1L, GPD2, GPHN, GPS1, GPX1, GPX3, GPX6, GRB2, GRK2, GRN, GRPEL1, GSK3A, GSPT1, GSR, GSS, GSTM3, GSTO2, GSTP1, GSTT4, GTF2H4, GTF3C4, GUSB, GXYLT1, H2AZ2, H6PD, HABP2, HACD3, HACE1, HACL1, HADH, HADHA, HADHB, HAGH, HDDC2, HDDC3, HDHD2, HDHD5, HERC4, HEXA, HEXB, HHIPL1, HIBADH, HIBCH, HINT1, HINT2, HINT3, HIP1, HK1, HMGCL, HNRNPH3, HNRNPM, HOPX, HOXD12, HPCAL1, HPRT1, HPX, HRG, HS3ST3B1, HS6ST1, HSCB, HSD17B10, HSD17B4, HSD17B8, HSDL2, HSP90AA1, HSP90AB1, HSP90B1, HSPA13, HSPA1L, HSPA4, HSPA4L, HSPA5, HSPA8, HSPA9, HSPB1, HSPBP1, HSPD1, HSPE1, HTATIP2, HTRA1, HTRA2, HUWE1, HYAL1, HYAL2, HYI, HYOU1, IARS1, IARS2, ICAM1, IDE, IDH1, IDH2, IDH3A, IDH3B, IDH3G, IDI1, IDS, IDUA, IFI30, IGBP1, IGF1, IGF2, IGF2R, IGFBP3, IGFBP5, IGFBP7, IGSF10, IL1RAP, IL4I1, IL4R, IL6ST, IMPA1, INAFM1, INCENP, INPP1, INSL6, IPO4, IPO5, IPO9, IQANK1, IQCF1, IQGAP2, IQGAP3, ISOC1, ISOC2, IST1, ISYNA1, ITCH, ITFG1, ITM2B, ITM2C, ITPR1, IVL, IZUMO4, JAM3, JCHAIN, JMJD8, KARS1, KAZALD1, KCMF1, KIAA0319L, KIAA1549, KIF23, KIF9, KLHL10, KPNA3, KPNA4, KPNB1, KRT18, KRT19, KRT3, KRT4, KRT7, KRT8, KTN1, KYAT3, L2HGDH, LACTB2, LAMA5, LAMB2, LAMC1, LAMP1, LAMP2, LANCL1, LANCL2, LAP3, LARGE2, LARS2, LBP, LCMT1, LCN2, LCN6, LCN9, LCP1, LDHA, LDHB, LDHC, LECT2, LELP1, LGALS1, LGALS3, LGALS3BP, LGMN, LHPP, LIMCH1, LIPE, LIPH, LIPI, LIX1L, LMAN1, LMAN2, LMLN, LMNA, LONP1, LOXL1, LRCOL1, LRP1, LRP10, LRP2, LRP8, LRPAP1, LRRC18, LRRC23, LRRC57, LRRCC1, LTA4H, LTF, LUZP2, LY6E, LY6G5B, LY6G5C, LY6G6C, LYPD4, LYPD6B, LYPLA1, LYST, LYZL4, LYZL6, LZTFL1, M6PR, MACROD1, MAN2A1, MAN2B1, MAN2C1, MANBA, MANF, MAP3K21, MARCHF10, MARCHF7, MASP1, MAT2A, MAT2B, MBTD1, MBTPS1, MCM9, MDH1, MDH1B, MDH2, MDK, ME1, MED21, MELTF, METAP2, METRNL, METTL9, MFAP4, MGAM, MGAT1, MGAT2, MGAT4C, MGAT5, MIA2, MIA3, MICAL1, MIF, MINDY3, MINPP1, MIPEP, MIS18BP1, MIX23, MLEC, MLYCD, MMAB, MME, MMEL1, MMP1, MMP11, MMP15, MMP2, MMP23B, MMP7, MMRN1, MNS1, MON2, MPI, MPST, MPZL2, MRI1, MROH1, MROH7, MRPL22, MSLN, MSN, MSRA, MSTO1, MT-CO2, MTAP, MTHFD1, MTRES1, MUC1, MUC15, MVK, MYCBP, MYDGF, MYG1, MYH11, MYH9, MYL6B, MYO18A, MYO1C, MYO6, MYO7B, MYRIP, MYSM1, NAALAD2, NAALADL2, NAE1, NAGA, NAGLU, NAMPT, NANS, NAPA, NAPEPLD, NASP, NAV2, NAXD, NAXE, NCKIPSD, NCSTN, NDRG3, NDUFA10, NDUFA7, NDUFA8, NDUFAB1, NDUFB7, NDUFS1, NDUFS3, NDUFS6, NDUFV1, NDUFV2, NEB, NECTIN2, NEDD8, NELL2, NEO1, NEU1, NEU3, NFE2L1, NGLY1, NHERF1, NID1, NIF3L1, NIPSNAP3A, NIT1, NIT2, NME1, NME2, NME3, NME4, NME5, NME8, NMNAT3, NMRK1, NONO, NOTCH2, NPC2, NPEPL1, NPEPPS, NPLOC4, NPNT, NPPC, NPTN, NPY, NQO1, NQO2, NRCAM, NRDC, NSF, NSFL1C, NT5E, NT5M, NUCB1, NUCB2, NUDC, NUDCD3, NUDT12, NUDT14, NUDT17, NUDT18, NUDT2, NUDT3, NUDT5, NUDT9, NUP155, NUP210L, NUP50, NUTF2, NXPE3, OAF, OAZ3, ODAD2, ODAD4, ODF2, OGDH, OGFOD2, OGFOD3, OGN, OLFML3, OPLAH, OS9, OSBP2, OSMR, OTUB1, OTUB2, OTULIN, OVCH2, OXCT1, OXR1, OXSR1, P4HB, PA2G4, PABPC1, PACSIN2, PAFAH1B1, PALM, PAM, PANK4, PAOX, PARK7, PATE1, PATE3, PBXIP1, PC, PCBD1, PCBP1, PCDHGA7, PCK2, PCMT1, PCOLCE, PCYT1A, PDCD5, PDCD6IP, PDCL2, PDE10A, PDE4A, PDGFA, PDGFD, PDHA2, PDHB, PDIA4, PDIA6, PDILT, PDP1, PDPK1, PDXK, PDXP, PDZD9, PEBP1, PEBP4, PEPD, PFDN1, PFDN2, PFDN4, PFDN5, PFDN6, PFKL, PFKM, PFKP, PFN2, PFN3, PGAM1, PGAM2, PGAP6, PGD, PGK1, PGK2, PGLYRP1, PGM1, PGM2, PGP, PGRMC1, PHB1, PHKA1, PHKA2, PHOSPHO1, PHPT1, PHYKPL, PI4K2A, PIANP, PIGR, PIK3IP1, PIP4K2A, PIP4K2C, PITPNA, PITPNB, PITRM1, PKD2L2, PKDREJ, PKM, PLA1A, PLA2G10, PLA2G6, PLA2G7, PLAA, PLAT, PLB1, PLBD1, PLBD2, PLCD4, PLCH1, PLCZ1, PLD3, PLEC, PLEKHA4, PLG, PLOD1, PLPP1, PLS1, PLS3, PLSCR1, PLSCR3, PLTP, PNLIPRP2, PNMT, PNP, POC1B, POFUT1, POFUT2, POFUT4, POLI, POLR2B, POMK, PPA2, PPCS, PPEF1, PPIA, PPIB, PPIL6, PPM1A, PPM1B, PPM1F, PPM1L, PPME1, PPP1CB, PPP1CC, PPP1R11, PPP1R2, PPP1R7, PPP2CA, PPP2CB, PPP2R1A, PPP2R5A, PPP2R5C, PPP3CC, PPP4C, PPP4R1, PPP5C, PPP6C, PPP6R1, PPP6R3, PPT1, PRADC1, PRCP, PRDX1, PRDX2, PRDX4, PRDX5, PRDX6, PREP, PRKACA, PRKAR1A, PRKAR2A, PRKCSH, PRKDC, PRKX, PRMT5, PRNP, PROM1, PROM2, PRPS1L1, PRPSAP1, PRPSAP2, PRSS22, PRSS23, PRSS27, PRSS37, PRSS50, PRSS54, PRSS8, PRUNE1, PRXL2B, PSAP, PSMA1, PSMA2, PSMA3, PSMA4, PSMA5, PSMA6, PSMA7, PSMA8, PSMB1, PSMB2, PSMB3, PSMB4, PSMB5, PSMB6, PSMB7, PSMC1, PSMC2, PSMC3, PSMC4, PSMC5, PSMC6, PSMD1, PSMD11, PSMD12, PSMD13, PSMD14, PSMD2, PSMD3, PSMD4, PSMD5, PSMD6, PSMD7, PSMD8, PSMD9, PSME1, PSME2, PSME4, PSMF1, PTGES, PTGR1, PTGR2, PTGS1, PTN, PTPA, PTPRF, PTPRG, PTPRJ, PTPRK, PTPRS, PTPRZ1, PUDP, PYCR3, PYGL, PYY, QDPR, QNG1, QPCT, QSOX1, QSOX2, RAB10, RAB11B, RAB2A, RAB2B, RAB35, RAB4A, RAB4B, RAB5B, RAB5C, RAB6A, RAB7A, RAB8A, RABEP1, RABEPK, RABGGTA, RABGGTB, RAC1, RACK1, RAD23A, RAD23B, RAE1, RALA, RALB, RALGAPA1, RANBP1, RANBP2, RANBP9, RAP1B, RARRES1, RARRES2, RARS1, RBBP9, RBKS, RBM26, RBX1, RCN1, RCN2, RDH11, RDX, REEP6, RELCH, RET, RETN, RFK, RGL3, RGMB, RGN, RGS22, RHCG, RHOA, RHOBTB2, RHOG, RIDA, RLN3, RMDN1, RMDN2, RMND5A, RNASE1, RNASE10, RNASE12, RNASE13, RNASE4, RNASE6, RNASET2, RNF123, RNF126, RNH1, ROGDI, ROPN1, ROPN1L, RP2, RPE, RPIA, RPL10, RPL10A, RPL12, RPL13, RPL14, RPL18, RPL22, RPL23, RPL24, RPL27A, RPL28, RPL3, RPL31, RPL36, RPL4, RPL5, RPL6, RPL7, RPL8, RPLP0, RPLP2, RPN2, RPS10, RPS11, RPS12, RPS13, RPS14, RPS15, RPS16, RPS18, RPS19, RPS20, RPS23, RPS24, RPS26, RPS28, RPS3, RPS3A, RPS5, RPS8, RPS9, RRAS2, RRBP1, RSPH1, RSPH14, RSPH6A, RSPH9, RTN3, RTN4R, RTN4RL1, RTRAF, RUNX2, S100A11, S100A12, S100A14, S100A16, S100A2, S100A8, S100A9, S100G, SAMD15, SAXO1, SBSN, SCAMP2, SCAMP3, SCAMP4, SCCPDH, SCIN, SCN2B, SCPEP1, SCRN1, SCRN2, SCRN3, SCUBE1, SCUBE3, SCYL2, SDCBP, SDF2L1, SDF4, SDHA, SDHB, SDS, SEC22B, SEC23IP, SEC31A, SELENOF, SELENOV, SEMA3C, SEMA3D, SEMA3F, SEMA4A, SEMA4B, SEMA5A, SEMA7A, SEPTIN10, SEPTIN12, SEPTIN4, SEPTIN7, SEPTIN8, SERINC3, SERINC5, SERPINA1, SERPINA11, SERPINA5, SERPINB1, SERPINB10, SERPINE1, SERPINE2, SERPINF1, SERPINF2, SFN, SFPQ, SGSH, SGTA, SH3BGRL3, SH3BP4, SH3GL1, SH3GLB1, SHH, SHISA5, SIAE, SIL1, SIPA1L1, SIRT3, SIRT5, SKP1, SLC15A1, SLC16A1, SLC17A5, SLC25A20, SLC25A3, SLC25A31, SLC25A5, SLC26A8, SLC2A3, SLC38A10, SLC3A1, SLC3A2, SLC44A2, SLC44A4, SLC44A5, SLC46A2, SLC4A11, SLC52A3, SLC5A1, SLC6A6, SLC9B1, SLCO6A1, SLFN14, SLFNL1, SMCHD1, SMCP, SMIM12, SMOC2, SMPD1, SMPDL3B, SNAPC4, SNX18, SNX9, SOD1, SOD2, SOD3, SORD, SORL1, SORT1, SPA17, SPACA1, SPACA3, SPACA4, SPACA9, SPACDR, SPAG17, SPAG6, SPAG9, SPART, SPATA13, SPATA17, SPATA18, SPATA19, SPATA20, SPATA31F3, SPATC1, SPCS3, SPEF2, SPESP1, SPINK1, SPINK6, SPINT1, SPINT2, SPP1, SPR, SPRING1, SPTAN1, SPTBN1, SQOR, SREK1IP1, SRPK2, SRPRA, SRR, SRSF1, SSNA1, ST13, ST14, ST3GAL1, ST3GAL4, ST6GAL1, ST6GALNAC1, STAU1, STC1, STC2, STIP1, STK11, STK33, STRADA, STUB1, STX12, STX2, STX3, STX7, STXBP2, SUCLA2, SUCLG1, SUCLG2, SUCO, SUGT1, SULF2, SUMF1, SUSD1, SVIP, SYNGR2, SYNGR4, SYPL1, TACSTD2, TAGLN2, TALDO1, TARS1, TARS3, TBC1D24, TBCD, TBCE, TCN2, TCP1, TCP11, TEKT5, TEKTL1, TEX101, TEX29, TF, TFG, TGFBI, TGM2, THBS4, THOP1, THSD4, THTPA, TIMM50, TIMP1, TIMP2, TINAGL1, TKFC, TKT, TKTL1, TLN1, TM9SF2, TMED7, TMEM109, TMEM134, TMEM190, TMEM205, TMEM210, TMEM59, TMEM89, TMPRSS12, TMPRSS2, TMPRSS7, TMSB4X, TNFAIP2, TNFRSF21, TNFRSF6B, TOLLIP, TOM1, TOM1L1, TOR1AIP1, TOR1AIP2, TOR4A, TPI1, TPK1, TPM4, TPMT, TPP2, TPPP2, TPST2, TPT1, TRAP1, TRAPPC11, TRAPPC13, TRAPPC2L, TRAPPC3, TRAPPC5, TRAPPC6B, TRAPPC8, TRAPPC9, TSC22D2, TSG101, TSN, TSNAX, TSPAN8, TSSK2, TSSK4, TSTD1, TTC14, TTC19, TTC38, TTLL12, TTR, TTYH3, TUBA1B, TUBA1C, TUBA4A, TUBA8, TUBB, TUBB2A, TUBB4B, TWF1, TWSG1, TXN, TXNDC17, TXNDC8, TXNL1, TXNRD1, TXNRD2, TXNRD3, UAP1, UBA1, UBA3, UBA52, UBA6, UBAC1, UBE2D3, UBE2L3, UBE2M, UBE2V1, UBE3A, UBL4A, UBQLN1, UBR4, UBTD2, UBXN11, UCHL1, UCHL3, UCHL5, UFD1, UFM1, UGGT1, UGGT2, UGP2, UQCRC1, UQCRC2, UQCRFS1, UQCRQ, URB2, UROD, USO1, USP14, USP28, USP4, USP5, USP7, UXS1, VAMP3, VAMP8, VAPA, VAPB, VARS1, VASN, VAT1, VAT1L, VBP1, VCL, VCP, VMO1, VNN1, VNN2, VPS11, VPS13A, VPS28, VPS35, VRK3, VSTM2B, VTA1, VTN, VWA1, WARS1, WBP2NL, WDFY1, WDR1, WDR12, WDR13, WDR26, WDR64, WDR7, WDR77, WFDC11, WFDC2, WFDC3, WFDC5, WIF1, WIPI2, WNK1, WWP2, XPNPEP1, XPO1, XPO7, XXYLT1, XYLT1, XYLT2, YARS1, YBX2, YIPF3, YKT6, YOD1, YPEL4, YTHDF2, YTHDF3, YWHAB, YWHAE, YWHAG, YWHAZ, YY1, ZAN, ZC2HC1B, ZDHHC20, ZNF646, ZNF800, ZNFX1, ZNRD2, ZNRF2, ZPBP, ZPBP2

Column: 41598_2021_Article_95138.nxml--Protein_gene
Caption: to confirm the accuracy of the findings acquired in relation to seminal plasma proteome, **1**  Validation of DAPs using parallel reaction monitoring (PRM) analysisBPGMRAB11BACLYPRDX5LOC102175091TCP1PDCD5PSMD14UBA1ZANSOD2SPESP1TXNRD2ACRBPZPBPHSPE1PRDX1AQP7IZUMO4
Genes (18): ACLY, ACRBP, AQP7, BPGM, HSPE1, IZUMO4, PDCD5, PRDX1, PRDX5, PSMD14, RAB11B, SOD2, SPESP1, TCP1, TXNRD2, UBA1, ZAN, ZPBP
